Source: Rummagene, which extracts columns of genes from supplementary tables. Genes are given as human symbols even where the study used another organism, and not in the table's order.

Genes (11): F9, F12, F5, MAMLD1, ATP5PF, F11, F8, F7, F2, F10, F3
Column: ao0c06242.nxml--formulations
Caption: transdermal patch, capsule, or any other dosage form for their appropriate administration to patients. **Table 4**  Rheological Properties, Size Range, Zeta Potential, and Percentage Yield of all MSN FormulationsF1F2F3F4F5F6F7F8F9F10F11F12F13F14F15F16F17F18F19F20

Paper: PMC8015129
